Gene lists read by software from the paper's tables and supplementary files (Rummagene). Names were converted to human gene symbols, whatever the organism studied; row order is not kept.

Genes (25): ICAM1, TNFRSF1A, SERPINE1, CXCL10, ANGPT1, MPO, IL2, SPP1, CRP, S100B, CX3CL1, TF, IL17A, CCL2, NAMPT, IL13, GZMA, C5, SFTPD, IL6, LGALS3, PTX3, TIMP1, MMP8, IL10
Column: mmc2.xlsx-S1-Unnamed_1

Paper: PMC11539596
